Gene lists read by software from the paper's tables and supplementary files (Rummagene). Names were converted to human gene symbols, whatever the organism studied; row order is not kept.

Genes (16): ARID1A, BRAF, CDKN2A, EGFR, KEAP1, KRAS, MET, NF1, PIK3CA, RB1, RIT1, SETD2, SMARCA4, STK11, TP53, U2AF1
Column: 10238_2025_1926_MOESM5_ESM.xlsx-SU2C-MARK-Unnamed_0; 10238_2025_1926_MOESM10_ESM.xlsx-SU2C-MARK-Unnamed_0

Genes (48): ADAMDEC1, AEBP1, BGN, C11orf96, C1R, C1S, C3, CCN1, CHI3L1, COL12A1, COL1A1, COL1A2, COL3A1, COL5A1, COL5A2, COL6A1, COL6A3, COL8A1, CRISPLD2, CTHRC1, CTSK, CXCL1, CXCL14, DCN, DKK3, EFEMP1, FBLN1, FBN1, GREM1, IGFBP5, ISLR, LUM, MMP1, MMP3, MXRA5, PCOLCE, PLAT, RARRES2, SERPINF1, SFRP2, SPARC, SULF1, THBS2, THY1, TIMP1, TIMP2, TMEM158, VCAN
Column: 10238_2025_1926_MOESM9_ESM.xlsx-T_cell_exclusion_signature-CAFs

Genes (49): AKAP12, APOBEC3B, ASPM, BEX3, BMP2, CCNB1, CNN3, COL9A3, CT45A1, CT45A5, CTHRC1, DCBLD2, DKK1, FAT1, FDCSP, GTSF1, HAS2, ID1, IGFBP3, IL13RA2, ITGA2, KRT18, KRT6B, LCN2, MAGEA2, MAGEA3, MAGEA4, MAGEC2, MOCOS, MRGPRX3, PAGE5, PMEPA1, POPDC3, PRAME, RRM2, S100A13, S100A16, SERPINA3, SERPINE2, SFRP1, SPANXB1, SPOCK1, TM4SF1, TNC, TUBB3, UBE2C, WWTR1, XAGE1B, YAP1
Column: 10238_2025_1926_MOESM9_ESM.xlsx-T_cell_exclusion_signature-MDSCs

Genes (125): ACVR1B, ANG, ANGPT1, ANGPTL4, AREG, AXL, BEX3, BMP2, BMP6, C3, CCL1, CCL13, CCL16, CCL2, CCL20, CCL24, CCL26, CCL3, CCL3L1, CCL4, CCL5, CCL7, CCL8, CD55, CD9, CSF1, CSF2, CSF2RB, CST4, CTNNB1, CTSB, CXCL1, CXCL10, CXCL12, CXCL16, CXCL2, CXCL3, CXCL8, CXCR2, DKK1, EDN1, EGF, EGFR, EREG, ESM1, ETS2, FAS, FGF1, FGF2, FGF7, GDF15, GEM, GMFG, HGF, HMGB1, ICAM1, ICAM3, IGF1, IGFBP1, IGFBP2, IGFBP3, IGFBP4, IGFBP5, IGFBP6, IGFBP7, IL10, IL13, IL15, IL18, IL1A, IL1B, IL2, IL32, IL6, IL6ST, IL7, INHA, IQGAP2, ITGA2, ITPKA, JUN, KITLG, LCP1, MIF, MMP1, MMP10, MMP12, MMP13, MMP14, MMP2, MMP3, MMP9, NAP1L4, NRG1, PAPPA, PECAM1, PGF, PIGF, PLAT, PLAU, PLAUR, PTBP1, PTGER2, PTGES, RPS6KA5, SCAMP4, SELPLG, SEMA3F, SERPINB4, SERPINE1, SERPINE2, SPP1, SPX, TIMP2, TNF, TNFRSF10C, TNFRSF11B, TNFRSF1A, TNFRSF1B, TUBGCP2, VEGFA, VEGFC, VGF, WNT16, WNT2
Column: 10238_2025_1926_MOESM9_ESM.xlsx-Senescence_gene_sets-Gene_human

Paper: PMC12628481
